Paper: PMC6896152
Gene lists read by software from the paper's tables and supplementary files (Rummagene). Names were converted to human gene symbols, whatever the organism studied; row order is not kept.

Column: genes-10-00932.nxml--Cytokines
Caption: genes targeted by changes of DNA methylation are different depending on the cell type (**Table 1**)  Genes with altered DNA methylation from airway epithelial cells (AECs) and eosinophils according to their effect on the different cytokines production and signallingIL-1IL-2IL-3IL-4IL-5IL-6IL-7IL-8IL-9IL-10IL-12IL-13IL-14IL-15IL-16IL-18IL-21IL-33Interferon (INF)Transforming growth factor (TGF)Tumor necrosis factor (TNF)
Genes (12): IL10, IL13, IL15, IL18, IL1B, IL2, IL3, IL4, IL5, IL6, IL7, IL9
